Paper: PMC4618121
Gene lists read by software from the paper's tables and supplementary files (Rummagene). Names were converted to human gene symbols, whatever the organism studied; row order is not kept.

Column: ppat.1005209.s008.xlsx-Supplementary_table_4-Unnamed_1
Caption: proportional to color intensity. Complete data sets of proteome and transcriptome changes provided in S1–**S4**  Genes for which expression levels changed significantly after exposure to Ov-GRN-1; related to Fig 4.(XLSX)  Click here for additional data file
Genes (30): ACTB, B2M, COL3A1, CTNNB1, CTSV, CXCL1, CXCL2, CXCL5, CXCL8, FADD, IGF1, IRAK1, ITGA5, ITGB3, JUN, MAP3K1, MAP3K7, MAP4K4, MAPK1, NFKB2, NFKBIL1, RB1, RHOA, STK11, TGFA, TGFB3, TIRAP, TNFRSF1A, TOLLIP, TSC1

Column: ppat.1005209.s007.xlsx-Supplementary_table_3-Table_S3_Changes_in_cholangiocyte_gene_expression_in_response_to_exposure_to_rOv-GRN-1_related_to_Figure_4; ppat.1005209.s007.xlsx-Supplementary_table_3-Unnamed_5
Caption: arrays targeting epithelial to mesenchymal transition (EMT), oncogenesis, wound healing and Toll-like receptor signaling (**S3 Table**)  Changes in cholangiocyte gene expression in response to exposure to rOv-GRN-1; related to Fig 4.(XLSX)  Click here for additional data file
Genes (297): ABL1, ACTA2, ACTB, ACTC1, AHNAK, AKT1, ANGPT1, APC, ATM, B2M, BAX, BCL2, BCL2L1, BCR, BMP1, BMP2, BMP7, BRCA1, BRCA2, BTK, CALD1, CAMK2N1, CASP8, CAV2, CCL2, CCL7, CCN2, CCN4, CCND1, CD14, CD180, CD40LG, CD80, CD86, CDH1, CDH2, CDK4, CDKN1A, CDKN2A, CDKN2B, CDKN3, CHUK, CLEC4E, COL14A1, COL1A1, COL1A2, COL3A1, COL4A1, COL4A3, COL5A1, COL5A2, COL5A3, CSF2, CSF3, CTNNB1, CTSG, CTSK, CTSV, CXCL1, CXCL10, CXCL11, CXCL2, CXCL5, CXCL8, DESI1, DSC2, DSP, E2F1, ECSIT, EGF, EGFR, EIF2AK2, ELK1, ERBB2, ERBB3, ESR1, ETS1, F11R, F13A1, F3, FADD, FGA, FGF10, FGF2, FGF7, FGFBP1, FHIT, FN1, FOS, FOXC2, FOXD3, FZD7, GAPDH, GEMIN2, GNG11, GSC, GSK3B, HBEGF, HGF, HIC1, HMGB1, HPRT1, HRAS, HSPA1A, HSPD1, IFNA1, IFNB1, IFNG, IGF1, IGF2R, IGFBP4, IKBKB, IL10, IL12A, IL1A, IL1B, IL1RN, IL2, IL4, IL6, IL6ST, ILK, IRAK1, IRAK2, IRAK4, IRF1, IRF3, ITGA1, ITGA2, ITGA3, ITGA4, ITGA5, ITGA6, ITGAV, ITGB1, ITGB3, ITGB5, ITGB6, JAG1, JAK2, JUN, JUNB, JUND, KIT, KITLG, KRAS, KRT14, KRT19, KRT7, LTA, LY86, LY96, MAP1B, MAP2K3, MAP2K4, MAP3K1, MAP3K7, MAP4K4, MAPK1, MAPK3, MAPK8, MAPK8IP3, MCL1, MDM2, MEN1, MET, MGMT, MIF, MLH1, MMP1, MMP2, MMP3, MMP7, MMP9, MOS, MSN, MST1R, MYB, MYC, MYCN, MYD88, NF1, NF2, NFKB1, NFKB2, NFKBIA, NFKBIL1, NFRKB, NODAL, NOTCH1, NR2C2, NRAS, NUDT13, OCLN, PDGFA, PDGFRB, PELI1, PIK3C2A, PIK3CA, PLAT, PLAU, PLAUR, PLEK2, PLG, PML, PPARA, PRKCA, PRKRA, PTEN, PTGS2, PTK2, PTP4A1, RAC1, RAF1, RARA, RASSF1, RB1, REL, RELA, RET, RGS2, RHOA, RIPK2, ROS1, RPLP0, RUNX1, RUNX3, S100A4, SARM1, SERPINB5, SERPINE1, SH3PXD2A, SIGIRR, SMAD2, SMAD4, SNAI1, SNAI2, SNAI3, SOX10, SPARC, SPP1, SRC, STAT3, STEAP1, STK11, TAB1, TAGLN, TBK1, TCF3, TCF4, TFPI2, TGFA, TGFB1, TGFB2, TGFB3, TGFBR3, TICAM1, TICAM2, TIMP1, TIRAP, TLR1, TLR10, TLR2, TLR3, TLR4, TLR5, TLR6, TLR7, TLR8, TLR9, TMEFF1, TMEM132A, TNF, TNFRSF1A, TOLLIP, TP53, TP73, TRAF6, TSC1, TSPAN13, TWIST1, UBE2N, VCAN, VEGFA, VHL, VIM, VPS13A, VTN, WNT11, WNT5A, WNT5B, WT1, WWOX, XRCC1, ZEB1, ZEB2, ZHX2
